Source: Rummagene, which extracts columns of genes from supplementary tables. Genes are given as human symbols even where the study used another organism, and not in the table's order.

Genes (5): NDC80, NUF2, SKA2, SKA3, SPC25
Column: elife-49539-supp1.xlsx-Supplementary_File_1a-Unnamed_0; elife-49539-supp1.xlsx-Supplementary_File_1b-Unnamed_0
Caption: sites in the C-terminal part of SKA3102-412 (SKA3C) as being phosphorylated (Figure 1C and **Supplementary file 1a-1b**)  (a,b) In vitro phosphorylation of the Ska complex by CDK1:Cyclin-B (1a, concise report; 1b, full report). Phosphopeptides were detected in fractions after size-exclusion chromatography for dephosphorylated Ska + Ndc80 (Figure 1D; black; 1.60–1.76 ml; SDS-PAGE lanes 7 and 8), phosphorylated Ska (Figure 1D; light green; 1.60–1.76 ml; SDS-PAGE lanes 7 and 8), and phosphorylated Ska + Ndc80 (Figure 1D; dark green; 1.44–1.60 ml; SDS-PAGE lanes 5 and 6). Sites with a localization probability >0.5 and an Andromeda search engine score >100 are shown. Additional information is available in a separate table. (c,d) Identified crosslinks for Ska, Ndc80, and Ska:Ndc80 (1 c, concise report; 1d, full report) The unique crosslinks obtained for Ska (90 inter; 97 intra), Ndc80:Ska (86 inter; 71 intra), and Ndc80 (as in Pan et al., 2018) inter; 72 intra;) are reported. (e,f) In vitro phosphorylation of Ndc80 by Aurora B (1e, concise report; 1 f, full report) Ndc80 was Aurora B treated (or untreated) and assembled into T1S3-[Ndc80]3 modules (see Figure 4B–C). Ndc80 phosphopeptides with a localization probability >0.5 are shown. (g) Table of experiments on optical tweezers reporting force measurements, duration, and outcome of stall

Genes (7): NDC80, NUF2, SKA1, SKA2, SKA3, SPC24, SPC25
Column: elife-49539-supp1.xlsx-Supplementary_File_1c-Protein1; elife-49539-supp1.xlsx-Supplementary_File_1c-Protein2; elife-49539-supp1.xlsx-Supplementary_File_1c-Protein

Paper: PMC6927755
